Paper: PMC9498787
Source: Rummagene, which extracts columns of genes from supplementary tables. Genes are given as human symbols even where the study used another organism, and not in the table's order.

Column: genes-13-01602.nxml--Gene_Symbol
Caption: (Figure 6C,D). The detailed results of the Boruta and LASSO algorithms are displayed in **Table 1**  The detailed results of the Boruta and LASSO algorithmsADMALOX5APANXA3ATP9ABEND7BMXCA4CD177CKAP4CLEC4DCST7DDAH2DUSP13DYSFFCARFFAR3FUT7GADD45AGALNT14GPR84GYG1HK3HPIFITM10KREMEN1LRRN1LTB4RMCEMP1MMP9NR2E1OPLAHOSMPADI4PFKFB3RAB19ROPN1LS100A12S100A8S100A9S100PUNC5AUPP1ZDHHC19
Genes (42): ADM ALOX5AP ANXA3 ATP9A BEND7 BMX CA4 CD177 CKAP4 CLEC4D CST7 DDAH2 DYSF FCAR FFAR3 FUT7 GADD45A GALNT14 GPR84 GYG1 HK3 HP IFITM10 KREMEN1 LRRN1 LTB4R MCEMP1 MMP9 NR2E1 OPLAH OSM PADI4 PFKFB3 RAB19 ROPN1L S100A12 S100A8 S100A9 S100P UNC5A UPP1 ZDHHC19
